Gene lists read by software from the paper's tables and supplementary files (Rummagene). Names were converted to human gene symbols, whatever the organism studied; row order is not kept.

Genes (14): IL27, IL11, IL10, PPBP, BMP2, VEGFA, MSTN, TGFB2, CSF2, CXCL1, IFNA2, LIF, THPO, FASLG
Column: Data_Sheet_1.docx-0-Gene_Symbol
Caption: the expression evaluation of human cytokines and chemokines. As shown in Table 1 and **Supplementary Tables 1**  Click here for additional data file

Genes (10): IL6, IL4, CCL21, IL17F, CXCL5, IL23A, CCL18, CCL17, CXCL1, CXCL16
Column: Data_Sheet_1.docx-1-Gene_Symbol
Caption: the expression evaluation of human cytokines and chemokines. As shown in Table 1 and **Supplementary Tables 1**  Click here for additional data file

Genes (10): MIF, CCL1, IL17F, TNFSF13B, CXCL1, CXCL2, TNFSF11, IL23A, CCL22, CCL7
Column: Data_Sheet_1.docx-2-Gene_Symbol
Caption: the expression evaluation of human cytokines and chemokines. As shown in Table 1 and **Supplementary Tables 1**  Click here for additional data file

Genes (6): CSF1, BMP4, LIF, TGFB2, CSF3, IL11
Column: Data_Sheet_1.docx-3-Gene_Symbol
Caption: the expression evaluation of human cytokines and chemokines. As shown in Table 1 and **Supplementary Tables 1**  Click here for additional data file

Genes (31): IL12A, XCL1, IL1RN, C5, IL5, IL18, CCL24, OSM, TNF, TNFRSF11B, CXCL12, CD40LG, SPP1, ADIPOQ, CXCL11, CCL5, CXCL10, LTB, CNTF, CCL3, IL1A, CCL8, CX3CL1, TNFSF10, IL7, BMP6, CCL19, BMP7, LTA, CCL2, NODAL
Column: Data_Sheet_1.docx-4-Gene_Symbol
Caption: the expression evaluation of human cytokines and chemokines. As shown in Table 1 and **Supplementary Tables 1**  Click here for additional data file

Paper: PMC8255990
